Gene lists read by software from the paper's tables and supplementary files (Rummagene). Names were converted to human gene symbols, whatever the organism studied; row order is not kept.

Genes (7): U2AF1L4, PSENEN, CACNG2, ZMYND8, CLK3, ARID3B, CDADC1
Column: cmar-11-5301.nxml--Unnamed_3
Caption: UIHC clinical data predicted recurrence with an AUC of 0.90 (95% CI: 0.87, 0.92, **Table 2**)  Values for each individual variable used to construct the prediction model scoreLOC440093LOC644452CDADC1ARID3BCLK3U2AF1L4U2AF1L3PSENENPRKCBP1IGLV1-40ASH2LP1LOC402055CACNG2

Paper: PMC6559142
